Gene lists read by software from the paper's tables and supplementary files (Rummagene). Names were converted to human gene symbols, whatever the organism studied; row order is not kept.

Genes (4): EXOSC10, EXOSC2, EXOSC8, EXOSC9
Column: 41588_2025_2268_MOESM1_ESM.pdf-5-Label

Genes (14): BCR, CCDC6, DNAJB1, EML4, ETV6, FUS, NAB2, NCOA4, PAX3, PAX7, PML, RUNX1, SS18, TCF3
Column: 41588_2025_2268_MOESM6_ESM.xls-fusion_gene-Unnamed_7

Genes (15): ALK, ATF1, BRAF, FLI1, FOXO1, MAML2, PBX1, PRKACA, RARA, RET, RUNX1, SSX1, SSX2, STAT6, WT1
Column: 41588_2025_2268_MOESM6_ESM.xls-fusion_gene-Unnamed_10

Genes (123): ABL1, AKT1, ALK, AMER1, APC, AR, ARID1A, ARID1B, ARID2, ASXL1, ATM, ATR, ATRX, BAP1, BCOR, BRAF, BRCA1, BRCA2, CALR, CARD11, CBL, CDH1, CDKN2A, CEBPA, CIC, CREBBP, CTNNB1, DICER1, DNMT3A, EGFR, EP300, ERBB2, ERBB3, ERBB4, ESR1, EZH2, FAT1, FBXW7, FGFR2, FGFR3, FLT3, FOXL2, GATA3, GNA11, GNAQ, GNAS, GRIN2A, H3-3A, HRAS, IDH1, IDH2, IKZF1, JAK1, JAK2, JAK3, KCNJ5, KDM6A, KDR, KEAP1, KIT, KMT2A, KMT2C, KMT2D, KRAS, LRP1B, MAP2K1, MAP3K1, MED12, MEN1, MET, MLH1, MPL, MSH2, MSH6, MTOR, MYC, MYD88, NCOR1, NF1, NF2, NOTCH1, NOTCH2, NPM1, NRAS, PBRM1, PDGFRA, PIK3CA, PIK3R1, POLE, PTCH1, PTEN, PTPN11, PTPRT, RB1, RECQL4, RET, RHOA, RNF43, RUNX1, SETBP1, SETD2, SF3B1, SMAD4, SMARCA4, SMARCB1, SMO, SPEN, SRSF2, STAG2, STAT3, STK11, TERT, TET2, TGFBR2, TNFAIP3, TP53, TSC1, TSC2, TSHR, U2AF1, VHL, WT1, ZFHX3
Column: 41588_2025_2268_MOESM6_ESM.xls-oncogene_mutation-from_Cosmic

Genes (34): AKT1, ALK, ATM, BRAF, CREBBP, CTNNB1, DNMT3A, EGFR, ERBB2, EZH2, FBXW7, FGFR3, FLT3, GNAS, HRAS, IDH1, IDH2, JAK2, KIT, KRAS, MAX, MED12, MPL, MYC, MYD88, NOTCH2, PDGFRA, PIK3CA, PTEN, RET, SF3B1, SMAD4, SRSF2, TP53
Column: 41588_2025_2268_MOESM6_ESM.xls-oncogene_mutation-genes

Genes (8): ABL1, DNMT3A, EGFR, FGFR3, FLT3, IDH1, KRAS, TP53
Column: 41588_2025_2268_MOESM8_ESM.xlsx-data-gene

Genes (49): AKT1, ALK, ATM, BCR, BRAF, CCDC6, CREBBP, CRTC1, CTNNB1, DNMT3A, EGFR, EML4, ERBB2, ETV6, EWSR1, EZH2, FBXW7, FGFR3, FLT3, GNAS, HRAS, IDH1, IDH2, JAK2, KIAA1549, KIT, KRAS, MAX, MED12, MPL, MYC, MYD88, NCOA4, NOTCH2, NPM1, PAX3, PAX7, PDGFRA, PIK3CA, PML, PTEN, RET, RUNX1, SF3B1, SMAD4, SRSF2, SS18, TCF3, TP53
Column: 41588_2025_2268_MOESM10_ESM.xls-oncogene-gene

Genes (48): AKT1, ALK, ATM, BCR, BRAF, CCDC6, CREBBP, CRTC1, CTNNB1, DNMT3A, EGFR, EML4, ERBB2, ETV6, EWSR1, EZH2, FBXW7, FGFR3, FLT3, GNAS, IDH1, IDH2, JAK2, KIAA1549, KIT, KRAS, MAX, MED12, MPL, MYC, MYD88, NCOA4, NOTCH2, NPM1, PAX3, PAX7, PDGFRA, PIK3CA, PML, PTEN, RET, RUNX1, SF3B1, SMAD4, SRSF2, SS18, TCF3, TP53
Column: 41588_2025_2268_MOESM10_ESM.xls-onco_wt-gene

Paper: PMC12339365
